Gene lists read by software from the paper's tables and supplementary files (Rummagene). Names were converted to human gene symbols, whatever the organism studied; row order is not kept.

Genes (10): ATP5PF F10 F11 F12 F2 F3 F5 F7 F8 F9
Column: pharmaceutics-17-01344.nxml-Table_3-Formula_Code

Paper: PMC12567013
